Paper: PMC7720455
Source: Rummagene, which extracts columns of genes from supplementary tables. Genes are given as human symbols even where the study used another organism, and not in the table's order.

Column: 12885_2020_7702_MOESM5_ESM.docx-0-Gene
Caption: Database (MSigDB) is a collection of annotated gene sets for GSEA software use (https://www.gsea-msigdb.org/gsea/msigdb/index.jsp) [2**1**]  Additional file 5: Supplementary Table 1. The description of glycolysis-related gene sets
Genes (8): IDUA, DEPDC1, HMMR, CD44, PLOD2, PLOD1, ANKZF1, KIF20A

Column: 12885_2020_Article_7702.nxml--Gene
Caption: of multiple genes, could improve the accuracy of prognosis analysis. Through univariate regression analysis, 2**3**  Univariable and multivariable analyses of glycolysis-related DEGsHRCD44PLOD2KIF20AIDUAPLOD1HMMRDEPDC1ANKZF1RBCK1CAPN5COL5A1ISG20GAPDHTGFBIAK3ENO2GOT1CENPAEFNA3HK3ALDOBMIOXTREH
Genes (24): ENO2, AK3, MIOX, TREH, COL5A1, TGFBI, CENPA, PLOD1, ISG20, HR, CAPN5, RBCK1, EFNA3, HK3, ANKZF1, IDUA, GOT1, KIF20A, DEPDC1, HMMR, GAPDH, ALDOB, PLOD2, CD44
